Paper: PMC11046805
Gene lists read by software from the paper's tables and supplementary files (Rummagene). Names were converted to human gene symbols, whatever the organism studied; row order is not kept.

Column: 13058_2024_Article_1827.nxml-Table_1-Unnamed_0
Genes (16): ITGA1 ITGA11 ITGA2 ITGA3 ITGA5 ITGA6 ITGA7 ITGA8 ITGA9 ITGB1 ITGB2 ITGB3 ITGB4 ITGB6 ITGB7 ITGB8
